Source: Rummagene, which extracts columns of genes from supplementary tables. Genes are given as human symbols even where the study used another organism, and not in the table's order.

Genes (14): ZNF471, VPS72, G6PC3, CNGA3, PKD2L2, RHOQ, SAPCD1, PABIR3, RAB2A, TRIM11, FHIP2A, UBE2QL1, H3-3B, H2BC12
Column: mmc2.csv--miRDB

Genes (45): MYO18A, TWIST1, CCDC86, TENT4B, NOAZFP, TRIR, MID1IP1, GET4, CPTP, ZFP36L2, TRAPPC14, LCP1, FAM8A1, TTC19, PCDHA1, ARF5, ZNF341, POFUT4, TTYH3, SLC16A2, KLF16, FHIP2B, CCDC43, RNASEH2C, HNRNPH2, BIRC5, REXO1, MAML1, ZXDB, H4C13, VMA21, FAM171B, ERF, CDCA3, GID8, BLMH, HCCS, GSK3A, SIAH2, SNX9, FKBP8, ZSCAN25, MEX3C, TMEM250, SHE
Column: mmc2.csv--ENCORI

Genes (144): PRSS16, FBXL7, ZNF449, ZNF208, SHISA7, ANKIB1, NME9, TSPAN5, ANKLE1, CNGB3, CTXN2, SV2A, ZNF676, TEAD3, SLC9A8, MYBPHL, RNF215, ZBTB41, SCP2, ZNF629, CEACAM19, NIPA2, NFYB, CLEC4F, CPA6, FCRL5, EYA4, SPATA31F3, CNDP1, SLC25A22, UTP25, SLIT2, DRP2, TMEM266, IGFALS, LPIN2, LCE3D, PFKFB1, NOVA1, ASCC1, PHF6, QTMAN, RNASE2, MNT, EIF4E1B, PLCXD3, KRT73, CUL3, RANBP10, MS4A6E, NPHS2, SYT14, KRT76, CDC50B, ARL17A, TMCO1, KRTAP8-1, ZNF418, FUNDC2, GMFG, HOXC10, SMARCC1, RNASE3, DGKK, ZNF384, ZDHHC6, ADA2, GSTM5, C10orf67, TBC1D7, SLC17A6, UPRT, MSL1, KRT72, FUT9, CD300E, REDIC1, CHCHD3, ZNF99, LMLN, CDKL5, OGFOD1, LGSN, C16orf89, CDK12, WFIKKN2, IYD, EPM2A, THSD7A, AQP2, KIAA1549, CCDC149, MAP7D3, INAVA, ZMAT4, MDH1B, MED20, TLDC2, DLEC1, PPP1R9B, ZNF736, INSL3, ZDHHC15, DLX1, TMEM175, ATOH7, TTC21B, LCA5, MAP3K13, ZNF716, CLDN19, TTC5, RPE, TMPRSS11B, SLA2, RPRD2, ZNF728, NEUROD4, STK16, TROAP, ARHGEF19, CRNN, DHRS12, FAM222A, PCMT1, CERS3, GJB5, ZNF154, ARHGEF9, COQ4, ARHGAP29, VPS36, TLN2, AP4B1, C1orf74, RTL5, CNNM3, PPFIBP1, ACAP3, PRKAG3, SLC34A1, ST8SIA3, COL11A2, ITK
Column: mmc2.csv--miRDB_miRWalk

Genes (721): BRPF3, MTHFR, RAB35, MBD3, PEX19, GSE1, PRKRIP1, GFOD1, TIMM10B, KCTD7, PCDHA10, MMS22L, CHMP4B, HEPACAM, PEX5, SEL1L3, MIS18BP1, FNBP1, GLCE, UBP1, SSH3, SYVN1, ZNF708, BCL9, FLNB, NIPA1, ITGA1, DDX23, VPS37C, ZNF100, CSRP1, TLE3, NUP188, TSC1, ZNF462, FAIM2, ENTPD6, ANO7, DIAPH1, WIPF2, SLC39A9, TBC1D15, IP6K1, RAB32, POGLUT3, PLK1, ATP6V0E2, PPIF, ARL8A, ADGRG6, UBL5, MTURN, NEXMIF, RUBCN, POT1, DAG1, PLXNA1, NLGN2, UBR7, FGFBP3, NCAN, SEL1L, S100A16, NCS1, SYNPO, EFR3A, TMA16, KIAA0232, NET1, BCAR1, SMC1A, SLC2A12, OXR1, PATL1, SMO, ASB1, SLC6A17, AP1G1, ADAP1, FAM234B, NDUFA2, HOXB8, UBOX5, DCAF7, EFHD1, NHSL3, DENND11, DSTYK, NOL9, ZCCHC3, PFN2, NXF1, NT5C1B-RDH14, YDJC, PGAP2, C2CD2, STK40, SERTAD4, JCAD, ZNF141, FAM168A, PLXNA2, CD59, OLFM1, OTULIN, GAPVD1, CLDND1, PTCD3, ANKRD17, ING3, FAM89A, SENP1, DGKE, KREMEN1, TXLNA, PCDHA8, CDCA8, DMTN, RAB18, UBAP2, TMEM138, CLIP4, SLC6A6, MICOS10-NBL1, AKAP13, ZNF480, ANKFY1, LMNB2, DNAJC11, CEP85, PCDHA12, RAP1GAP2, ITPRID2, ST3GAL2, NECAP1, ARHGEF12, BBX, NRXN3, SELENOF, TXLNG, EEIG1, WDR26, DPM2, LRRC8A, HCFC2, BET1L, DNAJC13, ETS1, CLTA, SAMTOR, CYB5R3, TXNDC5, SNX33, NUP50, ALDH3B1, KHNYN, FAF2, DNTTIP1, RNGTT, RBBP5, SRCAP, CCDC93, ZIC3, AP5S1, NADK, RDX, LONRF2, TMEM64, EIF4A1, ARFGEF2, NDST1, SELENOK, ATXN7L3B, SAMD4B, SLC38A7, PIP4K2B, RPL28, POLR2G, CASC3, ERAP1, BIN3, HCFC1, ATP6V0A1, SELENON, NCAPD3, RAB6A, OXSR1, RELCH, CDIPT, DAB2IP, C1QTNF6, ZNF70, EIF5A, R3HDM4, C4orf46, USP9X, PCDHA11, SLC1A3, CACUL1, LIMCH1, TMEM245, TMED7-TICAM2, CMIP, CRYM, TM9SF4, POLDIP2, RNF149, CCDC85C, CTTN, KDM2A, RPL27A, TGOLN2, PYCR2, SNX27, ZKSCAN1, SLC16A3, MEX3A, NCOR2, NKTR, SEZ6, DENND5B, FRAT2, NCOA3, ZNF740, OPCML, AFG2A, SON, MANEAL, PLAGL2, SLCO1A2, ANKRD52, SEC14L5, PCDHA2, NAA20, MKRN1, FBRS, IMPDH1, IGF2BP2, ICMT, ARPIN-AP3S2, C14orf119, RBM22, GTSF1, NUP205, BAZ1B, RRAGD, INTS14, SRP9, UBE2Z, RBM23, FLOT2, TP53BP1, PRPF38B, MTPN, HEMK1, SSTR1, JRK, PPP1R12B, PEAR1, ARCN1, TMEM63B, PDPR, DUS1L, PLEKHA1, PIP5K1C, COMMD2, BCAM, SLF2, PCDHA5, ESYT2, NAA40, FADS2, SYNGR2, ATG13, SPDEF, AREL1, TOR2A, EXTL3, SCRN1, GGT5, TMEM39A, SPRYD4, PRKAG1, SF1, ZBTB7A, ZBTB43, RTF2, AIF1L, SYNPO2L, CHST14, GFOD2, UBE2G2, ZDHHC5, OSBPL11, MLEC, STK4, BTN3A2, DUSP18, FGD6, MED6, SIGMAR1, PYGO2, CD93, IQSEC1, DHX40, LAMC1, ARHGDIA, SMIM13, PAK2, PPP2R3A, ERBB3, SLC25A39, EDEM1, SH3PXD2A, PPT1, WDR7, MOB4, GATAD2B, SETD1A, FAM219A, CD63, NUDT19, ITSN2, GPD2, PNKD, SEPTIN11, SYPL1, MARS1, CARD8, SDE2, PXK, CDCA5, ZNF609, USP36, ZDHHC22, PCDHA3, ADAM10, TGIF2, SLC30A7, RNF185, NMT1, USP32, SLC41A1, SCML2, HAPSTR1, GALNT17, SLC35B2, TPBG, KDM3A, BLTP2, TMEM106B, TEAD1, DYRK1B, LPCAT1, OLFM3, BEND4, ERLIN1, LRRC41, LARP1, TMEM120A, ARF3, RNF40, EIF2AK1, ARK2N, SCARA3, EMC4, CDK17, NR2F6, SLC25A17, DBNDD2, RETREG2, ZNF275, DDI2, GANAB, ADCY6, AGO1, IKZF4, ZNF445, WDR82, CDCA4, PTPRJ, ST3GAL1, PROX1, SFT2D2, BCL2L13, ZNF17, NT5DC3, COPS7A, ALG10, FOXD2, KDM5C, GOLGA8A, ZFYVE26, DDX6, ADAM9, GPC1, ZNF714, NCSTN, ATP6V1A, SNRPB, GULP1, FSTL1, FAM89B, ZNF710, MED15, KRI1, COPS7B, ANO6, TOX4, GBA2, ATXN1, PDLIM5, SFXN2, SLC44A1, AFAP1, ARB2A, TBC1D2B, TOPBP1, PLIN3, FBXW2, ANKRD49, SASH1, ALG10B, MAP2, ZCCHC10, SMG6, TOM1L2, LSG1, PROSER3, GINS3, ANGPTL2, SLC29A3, CNIH1, SLC36A1, NECTIN1, KMT2C, UBE2N, GTF2H3, SEC16A, CHD4, SLC2A14, GTF3C1, SEC14L1, CCNY, MEF2D, GORASP2, RAB29, SRPRA, FRK, CDC42BPA, STIMATE, SPOCK3, PPIE, UHMK1, MBNL1, DIP2B, SAR1A, HOXB13, DAAM2, ADCY2, PDLIM4, NOL4L, PEDS1-UBE2V1, TMEM109, IFITM3, TNS3, PHETA1, GRB2, KMT2D, MMGT1, RAPGEF1, MIDN, FOXRED2, TUBGCP3, TRANK1, RRP1B, PEDS1, GOSR1, C11orf58, ORC6, CDC42EP1, TTBK2, TATDN2, RNF141, BICD2, ZBTB21, HSDL1, NKIRAS2, ARNT, MGA, SIPA1L3, STK38, MCM3AP, ADAM15, MRI1, LANCL1, UGDH, XRN1, FBLN1, CAPRIN1, NPTN, UBE2J2, VPS13D, PPP6R3, ACER3, PLXNA3, MYRF, PPP4R1, PITPNB, HSBP1, SEC31A, ULK3, BMAL1, ADISSP, ADM2, AP3S2, PRP4K, WBP1L, COLGALT1, MAU2, QRICH1, AP3M2, MPRIP, SMUG1, MRGBP, FOXN2, C8orf58, UBAP1, INPP5A, DDX3X, C1orf198, CALCOCO1, MTCL2, CAPZA1, GLYR1, KDM5B, SMYD5, KLHL3, PCDHA13, IQCB1, CENPN, ZNF681, KIAA1958, MAX, AMPD2, ZNF875, FOXF2, R3HCC1L, GOLPH3, ELOF1, KXD1, DYNLRB1, SIKE1, MRPS2, PCDHA6, BAZ2A, STAM, MRAS, IPO9, MTCL1, HLA-DRB5, DMWD, SMPD4, FOXJ2, B4GALT3, LRRC58, ZNF3, CNOT8, PCDHA7, TUBG1, EP300, CRY2, TNPO2, TMEM164, AMMECR1L, SKIL, SH3GLB1, MKNK2, CLPB, VDAC3, NECAB3, NPLOC4, DDHD2, CNST, D2HGDH, CAPZA2, CKAP5, MYO18A, GPR176, OR7D2, ZNF707, STK32B, GPN1, IFITM2, MDK, PKMYT1, VPS26B, RPL13A, FBN2, SMC2, ERMP1, CLIP2, CIT, CLPTM1L, C19orf47, TOR1B, BTF3L4, SFMBT2, ZNF562, MICOS10, RNF123, AURKB, BGN, FAM3A, GTPBP2, TAOK2, PODXL2, ZDHHC9, TMEM127, HK1, STYX, CEP78, MED13, STX16, PPP2R5A, NR2F1, ATG16L1, HOXD9, CORO1C, ZNF512B, GALC, PPP4C, THOP1, MAP3K21, TNRC6B, PKN2, ACVR2A, UBXN7, NHERF1, VAMP2, C1orf216, PLOD2, SESTD1, CMTM4, ZNF585A, NFE2L1, FBXO45, POU3F3, UNC119B, MSANTD4, KAT7, FLT4, MAPKBP1, CLSTN1, CRTC2, PELP1, PNMA2, STIM2, CNOT11, RAPGEF5, BLTP3A, DCP2, MED1, UEVLD, FOXK2, YLPM1, WDR45B, LDOC1, CYTH1, SHROOM4, SLC35E2B, FOXK1, PCDHAC1, TMED7, ZNF24, DMXL1, TOMM34, INIP, BTRC, CREB3L2, CACNG3, PRELID2, PCMTD2, DPAGT1, ZWILCH, C12orf76, CALM3, DCUN1D1, PCDHA4, C5orf22, POMGNT1, TOP3A, CRTAP, PIP5K1A, PIKFYVE, GOLGA3, DCAF10, CERS6, L2HGDH, CCDC50, RCOR1, ONECUT2, CRTC3, KCNRG, SSR1, RBPMS2, ZNF317, ZNF737, OCRL, CALML4, MCFD2, TINF2, SLC25A13, DCAKD, PDS5B, MOB2, TPPP, PCSK6, CIC, PREX1, NFATC2IP
Column: mmc2.csv--ENCORI_miRWalk

Genes (42): ULK1, GAS6, ZC3H4, RDH14, PTP4A2, TNFRSF1A, TSPAN14, RHEBL1, AGPAT5, IER2, ASS1, RGS16, TALDO1, MRPL19, ALDH1A3, FADD, MOSPD1, TICAM2, SUCLG2, ZNF721, BTG2, YWHAG, SLC39A10, IFRD2, FRMD4A, DHCR7, TGFBR2, EXOC8, TMEM165, HTATIP2, TRIM22, SOX4, PRKD3, LUM, CDS1, NOTCH1, TP53INP2, PTPN14, DUSP5, SRSF8, SRP72, CBX3
Column: mmc2.csv--ENCORI_CTD_database

Genes (54): DOCK1, RER1, PCDHA9, SATB1, FYCO1, NRP1, TECPR2, ENSA, HOXD13, CPNE1, DNAJB14, TMEM185B, TRIM41, ZNF276, SH3PXD2B, ZNF730, CLNS1A, CENPO, EXOC2, KLHL7, ESYT1, METAP1, UBXN4, ZNF664, MED11, DES, DVL3, UBE2V1, KRIT1, DERL2, CBL, COPB1, FMNL3, NSD2, GLUD1, ABLIM1, DCUN1D4, SLC29A4, ZNF257, SYNPO2, KIAA1549L, SIRT6, ZNF117, MANBA, DCTN4, MOCS2, LUZP1, USP54, USP24, SKP1, CHURC1, INSR, RBBP7, UBE2W
Column: mmc2.csv--miRDB_ENCORI_miRWalk

Genes (101): NAA50, CCPG1, ANGPT4, UBAP2L, DNAAF3, DMRT2, SNX20, DPF3, PDK3, TTC3, OGFRL1, PDK2, RBM41, TMEM221, FMN1, NSF, PPP3R2, LBP, PSEN1, PSME4, KCNE3, NPL, ADORA3, GALNT2, KLK7, B3GLCT, TNS4, CDHR1, DLG5, MGAT4A, KLHL14, CRYBG1, CD200R1, SLC1A2, ANTXR1, TNNC1, CEP120, ZNF343, ZNF75A, MB21D2, BRD8, MINDY2, ERC2, CDIP1, FNDC3B, ZNF230, BAAT, KLHL4, LSAMP, EPSTI1, ADGRL2, RASD2, CD160, KCNMA1, FZD4, PAPOLA, FGF1, GRIN2A, HBP1, MYO1D, SORCS2, APOLD1, SH3RF1, AMOT, PANK1, SLCO5A1, NOS1, ANK3, TRIM68, PLAT, DCLK1, KITLG, SPATA13, KCMF1, HVCN1, SH3RF2, ACTL6B, GXYLT1, CCDC186, HECA, CXCL6, PRICKLE2, E2F8, MS4A6A, GIT2, XPNPEP3, PFKFB2, STEAP3, KCNB1, TRDN, WWTR1, RIMS4, PITPNM3, HIP1R, LILRA1, SLC46A1, PML, IL1RAP, FGB, ERH, HTRA3
Column: mmc2.csv--miRDB_miRWalk_CTD_database

Genes (598): SPRED2, PRR12, ZNF253, PSMD7, SOCS6, RBM47, SNCA, FBXW5, KIF1B, CDKN1B, ARFRP1, ITPRIPL2, ABCA1, TRIM8, ZNF92, MGAT4C, NAV1, YIPF5, NUP98, RRM2, TENT5C, SPOCK2, ABHD2, CALU, SLC9A1, VCL, DCUN1D3, PPP1R3D, MAP3K2, IP6K2, CD109, ACTR1A, MIER3, CSRP3, ZNF124, STX12, NUDT11, ZNF561, CENPQ, CPS1, MYLIP, CPEB2, G3BP1, NPTX1, HIC1, PTBP3, COL4A1, ARL6IP6, CPEB4, SACM1L, SGK1, PPARGC1B, ADIPOR1, AMOTL2, PLEK, PLSCR4, DPY19L1, DST, CREG1, RORB, TBC1D20, SGPL1, NTRK2, SNAP23, ACLY, HIBADH, AMD1, HDGF, PTPRF, USP11, SLC5A3, NOLC1, FOXA1, GPR63, POU2F2, LYNX1, IFNAR1, SDC4, UBXN2B, DICER1, PPP1R1C, ZNF507, SNX25, TM4SF18, GK5, MSN, MOXD1, SMARCD2, MIDEAS, ADAR, NUP153, MAVS, ELOVL1, NCAM2, CD48, PECAM1, MBNL2, UBN2, IKBKB, NAAA, TMEM59, RSBN1, MYSM1, RFFL, RCN1, IGFBP5, CDH13, ZNF273, SLC7A2, TRAK2, HMGA2, PC, AFF4, H3-3B, IGF2BP3, RNF38, ALDH9A1, FAS, ATP6V0C, FASN, UBTD2, FNDC3A, EIF5, HELLS, ARHGEF11, GPAT4, LCOR, MPI, LEPROT, KIRREL1, PHF23, APC, NCR3LG1, HSPD1, PKD2, IGF2BP1, IREB2, NCOA6, EIF4G3, AXIN1, ADCY9, TOB1, GRINA, CCND2, ZNF516, ABCG2, CERK, RIF1, SOCS4, STEAP2, ITGB4, ZNF207, PRKDC, PTPN1, KCTD21, REV3L, SLC2A3, COL18A1, SORT1, LASP1, PDXK, NIBAN2, STXBP5, ARID1A, RBM12, VAT1, ARHGAP18, ITGA2, ABHD3, CARNMT1, CDKN1A, SESN2, CLN8, AKIRIN2, PPRC1, BAG1, UNKL, SOX9, RNF152, STAT5B, GNAS, ZNF395, COL6A1, PPIG, CCR7, SLC16A9, CYLD, KRT80, PCDH9, EHD1, B4GALT5, NUSAP1, ERO1A, VANGL2, PLAU, MECP2, ITGB8, DAZAP2, CDK6, PPIC, MLF2, DNAJB9, MYO6, MRPL10, MAPKAPK2, RAPH1, CLUH, TANC2, EGR1, CDK16, HRH1, GIGYF2, ENDOD1, IL18BP, CDH5, ATP11A, NKIRAS1, ARID5B, TGFA, TMCC1, CANX, CDC25A, ALCAM, DNAJB1, UQCR11, LAMTOR3, EIF1, NAA25, LTO1, SLC7A5, RAI1, ATP6V1B2, PNPLA8, MIGA1, PELI1, TPM1, IKZF2, LIFR, ARID4B, ZNF146, RNF157, GNS, SLC1A4, NRP2, EZH2, PRMT6, PCSK9, STXBP1, CHIC1, CGN, ABCG1, SPTBN1, CPLX2, OLFML2A, MAP1LC3B, FOXP4, GOLGB1, DCHS1, RALGAPB, BAP1, BRD4, GRIN2B, CELSR2, POU2F1, BIRC6, ATF3, RNF146, SOX7, CLASP2, STAT3, IL6ST, MEIS2, CALM1, MRPL30, PDE2A, SERTAD3, TGS1, MRPS35, FHL1, SERPINH1, MAP1B, QSOX1, RPL23A, PCSK7, PARP14, NAV2, HS2ST1, PLD3, SLC35E1, MPZL1, SEC23IP, CARHSP1, SERPINB9, VKORC1L1, UNC80, MOGS, NR3C1, RREB1, THBS1, IRF2BP2, AGPAT3, PHACTR2, MYH9, ATP1A2, ZNF322, MAGED2, EHD2, RAB22A, FGFR1, AKAP6, PPP2R1B, ANKRD50, TXNIP, EHD4, MFGE8, MICALL1, DIDO1, CS, KRAS, G6PD, CHD2, MXI1, RSBN1L, FBXW7, GLUL, EGLN1, DIO2, ADIPOR2, BCL2L1, MYO5A, IL13RA1, DDX21, PAG1, ZNF93, VEGFA, RAB40C, IGF1R, TBC1D4, GAB1, MAP4, VMP1, TAF5L, PXN, TNRC6C, RHOC, SLC29A2, GRB10, TRIM24, ABL1, LPGAT1, RHBDF2, RND3, GGA2, ADNP2, EDARADD, SOS2, CBFA2T3, MKLN1, HMGA1, UBE3B, PRKAB2, TRIM4, BLCAP, ASAP1, CDV3, RHOA, CORO2B, DDI2, PKP4, PLCG1, ALDH1L2, NUB1, STAU2, FBXO46, LMBR1, LRRC59, CTSK, BCAS2, EPB41L3, MYOCD, TJP2, GRAMD4, MTAP, SLC22A23, ATP6V0D1, PKDCC, IRAK2, LIMK1, RAD50, PPM1D, THRA, FOXO3, EFNA4, PAPOLG, E2F2, ATP2B2, COL5A2, FTO, NTSR1, HUWE1, KLHL21, KCNK5, IMP3, IGF2, MAP4K3, PAFAH1B1, PPARD, MCL1, SLC11A2, RICTOR, ATP6V0B, RET, CAMK1, ZBTB10, TRIM13, DYM, AK2, PEG10, UBE2D3, TIMP2, ZC3HAV1L, EPG5, AHNAK, BRCA1, ILF3, RAPGEF2, KIF5A, MN1, GAPDH, NAGA, ZNF91, TIGAR, SLAMF1, MRPS33, ENAH, SEPTIN9, ANP32E, ACSL3, SLC1A5, RETREG3, BECN1, AEN, CDC50A, TNFAIP1, NDUFAF4, EMP1, HELZ, DOCK5, MB, CHD7, MCAM, METTL9, MCU, ATP2B1, MYD88, ZNF618, OSBP2, MBTD1, PEAK1, LY6E, DBT, BNC2, DDIT4, PAFAH1B2, YTHDF3, ATPAF1, PUM1, MEST, ZNF621, PALD1, MCTP2, LRRC20, RAB11FIP4, KIF3B, RPS23, PSME3, PICALM, ALS2, CRIM1, ATN1, CSNK2A1, NUDT21, FGF5, SNRNP48, SPARC, FAM53B, SPRED1, TCF7L1, NUCKS1, CCNF, PSD3, ABL2, CTDSP2, PEX5L, TMED10, HIF1AN, SLC7A11, TP53INP1, CHST15, TMBIM6, SMARCE1, YWHAZ, SSRP1, STMN1, GLO1, PREPL, HMOX1, NEDD4L, IFIT2, MINK1, LNPEP, WDR36, NACC2, AHRR, ATF2, ATP8B1, PLEC, DHCR24, CUL4B, WDR3, ITGB3, WNT7B, DDT, CANT1, CSNK1A1, NHLRC3, QSER1, TNFRSF11B, TMEM184C, MRPS22, CARD10, SEH1L, COL12A1, VGLL3, ADAT2, CBX5, KCTD20, PCDHAC2, ELAPOR1, ZFHX3, NFAT5, DDAH1, ITGA5, PDIK1L, PCDH1, LACTB2, PMAIP1, YES1, HSP90B1, CSNK1G1, SOCS5, RIMS3, PPP3CA, ARID1B, ATP6V1H, KIAA1671, TNFSF9, PRMT3, TMEM201, EHF, SLC39A14, RDH10, SLC17A5, PLSCR1, ZNF532, SLC7A6, KCTD5, FKBP4, HPS3, SCARB2, ASB13, MAP2K6, WASF2, KMT2E, DUSP16, HIPK2, M6PR, TSC22D1, ENTPD1, GJA1, BCL10, SFXN1, RARA, BMP2K, TNFAIP3, FRS2, ARHGEF2, EPHA2, CES2, PSME3IP1, JUP, RASGRP1, HDLBP, AAK1, GASK1B, PTTG1IP, SCARB1, ANKS6
Column: mmc2.csv--ENCORI_miRWalk_CTD_database

Genes (71): FKBP5, ZHX1, IPO11, STX6, SEMA3C, ZNF138, MAPK1, DYRK1A, DDX3Y, NSD1, PRRX1, SMAD2, NID1, BCAT1, KPNA1, PTK2, HPSE, ZNF107, PRC1, HECTD4, SEMA7A, XRCC5, IPO5, ZNF493, ITSN1, TAOK1, SUN1, TNS1, THRB, KMT5B, TRAM2, CYTH2, RUNX1T1, NEBL, UCK1, MSI2, ZNF430, ZNF652, NFATC2, KMT2A, FADS1, IGF2R, PMEPA1, S1PR1, ZCCHC14, CREB1, MADD, CREB5, GPM6B, LMNB1, NUFIP2, SSH2, XPO1, NFIB, HNRNPU, TOP1, ITGAV, SEPHS1, FIGN, CELF2, GCNT4, PKD1, AQP4, ACVR2B, FNIP1, KLF3, HGSNAT, CAPN5, FAM217B, TPP1, KLHL15
Column: mmc2.csv--miRDB_ENCORI_miRWalk_CTD_database

Paper: PMC12702111
